Paper: PMC7719157
Source: Rummagene, which extracts columns of genes from supplementary tables. Genes are given as human symbols even where the study used another organism, and not in the table's order.

Column: PRP2-8-e00693-s001.docx-0-DiscoveRx_Gene_Symbol
Caption: cancers. The screening results of MM902 against all cancer cells are shown in Figures **S1 and S2**  Supplementary Material  Click here for additional data file
Genes (84): ACVR1B, AKT1, AKT2, ALK, AURKA, AURKB, AXL, BMPR2, BRAF, BTK, CDK16, CDK2, CDK3, CDK7, CDK9, CHEK1, CHUK, COQ8A, CSF1R, CSNK1D, CSNK1G2, DCLK1, DYRK1B, EGFR, EPHA2, ERBB2, ERBB4, FGFR2, FGFR3, FLT3, GSK3B, IGF1R, IKBKB, INSR, JAK2, JAK3, KDR, KIT, MAP2K1, MAP2K2, MAP3K4, MAP3K9, MAPK10, MAPK3, MAPK8, MAPK9, MAPKAPK2, MARK3, MET, MKNK1, MKNK2, NTRK1, NUAK2, PAK1, PAK2, PAK4, PDGFRA, PDGFRB, PDPK1, PIK3C2B, PIK3CA, PIK3CG, PIM1, PIM2, PIM3, PLK1, PLK3, PLK4, PRKCE, PTK2, RAF1, RET, RIOK2, ROCK2, SRC, SRPK3, STK11, STK32C, TEK, TGFBR1, TSSK1B, TYK2, ULK2, ZAP70

Column: PRP2-8-e00693-s001.docx-0-Entrez_Gene_Symbol
Caption: cancers. The screening results of MM902 against all cancer cells are shown in Figures **S1 and S2**  Supplementary Material  Click here for additional data file
Genes (90): ABL1, ACVR1B, AKT1, AKT2, ALK, AURKA, AURKB, AXL, BMPR2, BRAF, BTK, CDK16, CDK19, CDK2, CDK3, CDK7, CDK9, CHEK1, CHUK, COQ8A, CSF1R, CSNK1D, CSNK1G2, DCLK1, DYRK1B, EGFR, EPHA2, ERBB2, ERBB4, FGFR2, FGFR3, FLT3, GSK3B, IGF1R, IKBKB, INSR, JAK2, JAK3, KDR, KIT, MAP2K1, MAP2K2, MAP3K4, MAP3K9, MAPK10, MAPK11, MAPK14, MAPK3, MAPK8, MAPK9, MAPKAPK2, MARK3, MET, MKNK1, MKNK2, NTRK1, NUAK2, PAK1, PAK2, PAK4, PDGFRA, PDGFRB, PDPK1, PIK3C2B, PIK3CA, PIK3CG, PIM1, PIM2, PIM3, PLK1, PLK3, PLK4, PRKACA, PRKCE, PTK2, RAF1, RET, RIOK2, ROCK2, RPS6KA3, SRC, SRPK3, STK11, STK32C, TEK, TGFBR1, TSSK1B, TYK2, ULK2, ZAP70
